Paper: PMC6591387
Gene lists read by software from the paper's tables and supplementary files (Rummagene). Names were converted to human gene symbols, whatever the organism studied; row order is not kept.

Column: 41598_2019_Article_45598.nxml--Regulation_by_sequestration
Caption: detected 17 variants present in multiple MS probands which were considered MS enriched (Table **3**)  MS enriched variants. See Table 2 caption text for header description. Columns “gAC”, “MS”, and “CTRL” report the total allele count while the allele count contributed by the homozygous probands is reported in the brackets. Variants Pro194Ser and Met619Val in RIPK2 and IFIH1 genes fulfilled both MS enriched and selected variants criteria and are reported in the Table 2CARD18CHUKDHX58DUSP1HDAC6IFIH1IL4LRRFIP1CGASNLRP1PTPRCSIRT2TBK1TICAM1ZBP1
Genes (9): IRF3 MAVS STAT2 IRF7 TYK2 MYD88 JAK1 STAT1 TICAM1

Column: 41598_2019_Article_45598.nxml--Postranslational_modification_and_auto_mitophagy
Genes (7): FADD CASP8 HSP90AB1 HSP90AA1 NR1H4 POP1 HDAC6

Column: 41598_2019_Article_45598.nxml--PTPs
Genes (12): BECN1 ATG5 ATG16L1 MEFV MAPK8 FOXO3 TRIM31 MAP1LC3B ULK1 MARCHF7 FBXL2 BRCC3

Column: 41598_2019_Article_45598.nxml--Unnamed_5
Genes (7): SESN2 RIPK2 LRRFIP2 IL4 SIRT2 NOD2 FLI1

Column: 41598_2019_Article_45598.nxml--Unnamed_6
Genes (5): PTPN2 DUSP1 PTPRC PTPN22 PTPN6

Column: 41598_2019_Article_45598.nxml--GENE
Genes (15): PTPRC HDAC6 DHX58 CARD18 TICAM1 LRRFIP1 NLRP1 DUSP1 CHUK CGAS IFIH1 IL4 TBK1 ZBP1 SIRT2

Column: 41598_2019_45598_MOESM2_ESM.xlsx-Sheet1-refGene_name
Caption: times more common among the MS probands and are available in the Supplementary Table **S1**  Supplementary Table S1
Genes (54): POLR3A STAT2 POP1 PTPN2 TYK2 CASP1 CASP8 ATG16L1 MEFV DHX58 IL4 DUSP1 CGAS ZBP1 PTPN6 PYCARD SESN2 HSP90AB1 MAVS PTPRC FLI1 CARD18 IKBKE ULK1 LRRFIP2 SQSTM1 MAP1LC3B NR1H4 NLRP3 IRF7 PTPN22 MYD88 CARD16 SIRT2 FOXO3 HDAC6 BECN1 TBK1 PYDC2 NLRP1 RIGI LRRFIP1 HSP90AA1 MARCHF7 CHUK TICAM1 IFIH1 RIPK2 EIF2AK2 NOD2 STING1 TRIM31 STAT1 IRF3
